Paper: PMC13305397 (part 4 of 5)
Source: Rummagene, which extracts columns of genes from supplementary tables. Genes are given as human symbols even where the study used another organism, and not in the table's order.

Column: sj-xlsx-2-cbm-10.1177_18758592261463305.xlsx-DEGs-Unnamed_1
Genes (2243): ABCA13, ABCC10, ABCC11, ABCD1, ABCD3, ABHD1, ABHD12, ABHD17B, ABI1, ABLIM2, ABRACL, ABTB2, ABTB3, ACAA2, ACAD10, ACAP2, ACBD3, ACOXL, ACP3, ACRV1, ACSL3, ACSL6, ACTR3, ADAM10, ADAM11, ADAM17, ADAMTS3, ADAMTS6, ADARB1, ADAT1, ADCY10, ADCY9, ADH4, ADK, ADNP, ADNP2, AEBP1, AEBP2, AFF2, AFG3L2, AGO2, AGTPBP1, AHNAK2, AKAP5, AKAP6, AKAP8, AKIRIN2, AKR1C1, AKR1C2, ALDH1A3, ALDH9A1, ALDOA, ALG5, ALOX15, ALPK1, AMDHD1, AMMECR1, AMN1, AMOTL1, AMZ2, ANAPC5, ANGPTL1, ANGPTL7, ANK1, ANK3, ANKFY1, ANKHD1, ANKHD1-EIF4EBP3, ANKIB1, ANKLE2, ANKRD11, ANKRD12, ANKRD36B, ANKRD37, ANKRD45, ANKS1A, ANO10, ANP32E, ANTXR2, ANXA1, ANXA2, ANXA7, AP1M1, AP1S3, AP2A2, AP3M1, AP4B1, AP5Z1, APBA2, APBB1IP, API5, APLNR, APOC2, AQP2, ARAP2, AREG, ARFGEF2, ARFGEF3, ARFIP1, ARHGAP11B, ARHGAP18, ARHGAP20, ARHGAP24, ARHGAP35, ARHGAP5, ARHGEF12, ARHGEF26, ARHGEF5, ARHGEF7, ARID5B, ARL11, ARL17A, ARL17B, ARL4A, ARL5B, ARL6IP1, ARL6IP4, ARL6IP6, ARMC1, ARMCX4, ARPC5L, ARPP19, ARPP21, ARTN, ASAP1, ASAP2, ASB6, ASCC2, ASIC1, ASIC5, ASPM, ATAD2, ATF5, ATF6B, ATG101, ATM, ATN1, ATOH7, ATOH8, ATP10D, ATP11A, ATP13A3, ATP1B1, ATP2A3, ATP2B3, ATP6V1A, ATP6V1B2, ATP6V1C1, ATP6V1C2, ATP6V1D, ATP8A2, ATP8B3, ATP8B4, ATR, ATXN3, AURKAIP1, AVL9, AXDND1, AXIN2, AZI2, AZIN1, B4GALT1, B4GALT3, B4GALT4, BACE2, BACH1, BAG3, BAGE, BAHD1, BANK1, BAZ1B, BAZ2A, BBIP1, BCAP29, BCAR3, BCAT2, BCHE, BCL6B, BCLAF1, BCOR, BEND7, BEST1, BICD2, BIRC3, BLACAT1, BLZF1, BMAL2, BMI1, BMP10, BMP2K, BNIP3, BNIP3L, BNIPL, BORCS6, BPGM, BRAF, BRF1, BRIX1, BRWD1, BTBD8, BTF3L4, BTLA, BUB1B, BUB3, BUD23, BZW1, C10orf62, C11orf96, C19orf25, C1D, C1GALT1, C1QTNF3, C1orf116, C1orf52, C1orf56, C20orf173, C21orf91, C2orf68, C2orf76, C2orf81, C3orf38, C4A, C4B, C4B_2, C5orf22, C5orf24, C5orf63, C6orf120, C6orf132, C6orf89, C7orf57, C8A, C8orf76, CA3, CAB39, CABLES1, CACNA1C, CACNA1I, CACNA1S, CACNA2D3, CACNB3, CACNG8, CADM3, CALB2, CALCR, CALHM5, CALM1, CALM2, CALM3, CALML4, CALU, CAMK2N1, CAMSAP1, CAPN14, CAPN2, CAPNS2, CAPRIN1, CAPZA2, CARD16, CARS2, CASP10, CASP14, CASZ1, CAVIN1, CBLL1, CCBE1, CCDC15, CCDC150, CCDC181, CCDC47, CCDC59, CCDC6, CCDC61, CCDC85C, CCDC88A, CCDC97, CCM2, CCNDBP1, CCNG1, CCNG2, CCNL1, CCNYL1, CCPG1, CCT8, CCZ1, CCZ1B, CD180, CD1C, CD24, CD2AP, CD44, CD46, CD48, CD5, CD58, CD83, CD84, CDADC1, CDAN1, CDC14C, CDC16, CDC20B, CDC23, CDC42BPA, CDC42BPB, CDC42EP3, CDC42SE2, CDC73, CDCA2, CDH1, CDH20, CDK1, CDK7, CDK9, CDKAL1, CDKL1, CDKL2, CDKL5, CDS1, CDX2, CDYL, CEACAM5, CECR2, CELF1, CELF2, CENPF, CEP120, CEP128, CEP15, CEP350, CEP41, CEP57, CEP78, CEP85L, CEP97, CERT1, CES2, CFAP91, CFC1, CFL2, CFLAR, CGA, CGB1, CGB3, CGB5, CGB7, CGB8, CGN, CGNL1, CHCHD7, CHD1L, CHDH, CHML, CHMP4C, CIDEC, CILP2, CIMIP4, CINP, CIRBP, CKM, CKMT1A, CKMT1B, CLCC1, CLCN3, CLCNKA, CLCNKB, CLDN15, CLDN23, CLDN6, CLEC2B, CLEC7A, CLIC5, CLINT1, CLIP1, CLIP3, CLK4, CLN8, CLPB, CLPX, CLTA, CLYBL, CMC4, CMTM6, CNDP2, CNIH1, CNKSR3, CNN3, CNOT8, CNPY2, CNST, CNTN1, CNTROB, COA5, COBLL1, COG3, COG6, COL12A1, COL26A1, COL4A3, COL5A1, COMMD3-BMI1, COMMD4, COMMD7, COMMD8, COPB2, COQ10A, CORO1A, COX20, COX7B, COX7C, CPEB2, CPEB4, CPT2, CR2, CRAMP1, CREB1, CREBL2, CREBRF, CREM, CRIPT, CRISP1, CRLS1, CRYAB, CRYBG3, CRYGS, CSF1, CSF2RA, CSMD1, CSN1S1, CSNK1A1, CSNK1G1, CSNK1G3, CSNK2A1, CSPG4, CSTB, CTDSPL2, CTNNAL1, CTSB, CTSL, CTTN, CTTNBP2NL, CUL3, CUL4B, CUL5, CWC22, CXADR, CXCL10, CXCL2, CXCL8, CXCL9, CXCR3, CYB5A, CYBB, CYCS, CYFIP1, CYLC1, CYLD, CYP2C9, CYP2S1, CYP3A4, CYP3A5, CYRIA, CYSLTR1, DAAM1, DAAM2, DACH1, DAG1, DAZ1, DAZ2, DAZ3, DAZ4, DCAF5, DCAF8, DCDC1, DCHS2, DCLK2, DCLRE1B, DCLRE1C, DCPH1, DCTN4, DCTN5, DCUN1D1, DDAH1, DDX10, DDX3X, DDX3Y, DDX50, DDX59, DDX60L, DEFB114, DEFB123, DEFB132, DELE1, DENND10, DENND2C, DENND4C, DENND6B, DENR, DEPP1, DERA, DESI2, DEUP1, DGCR2, DGKI, DHRS9, DHRSX, DHX34, DIAPH1, DICER1, DIMT1, DIS3, DKK4, DLG1, DLGAP1, DLL1, DLST, DMRTB1, DMXL1, DMXL2, DNAH7, DNAJA1, DNAJA4, DNAJB9, DNAJC16, DNAJC4, DNAJC5, DNAJC9, DNM1L, DOCK5, DOCK9, DOK6, DOT1L, DPH6, DPYD, DRAM2, DRC11, DRC2, DRC5, DRC8, DSG3, DSP, DSTN, DTHD1, DTWD1, DTYMK, DUS3L, DUSP10, DUSP16, DUSP23, DUSP6, DUT, DYNC1I2, DYNC2I1, DYNLL1, DYNLT3, DYRK1A, E2F2, E2F3, ECHDC1, ECHDC2, ECM1, EDEM1, EDEM3, EDN3, EEIG1, EFCAB14, EFCAB6, EFCC1, EHBP1L1, EHD3, EHF, EI24, EID1, EIF1AD, EIF1AX, EIF2AK3, EIF3G, EIF3J, EIF4A2, EIF4E, EIF4G2, EIF5, ELF3, ELFN2, ELK3, ELL2, ELOVL6, ELP1, EMB, EMC2, EML2, EMP1, ENAH, ENAM, ENO1, ENTPD6, EPB41L1, EPB41L3, EPB42, EPG5, EPHB2, EPM2AIP1, EPN3, EPPK1, EPS15L1, EPS8, EPS8L2, EPSTI1, EPYC, ERAP2, ERBB3, ERBIN, ERC1, ERCC1, EREG, ERN2, ERO1A, ERP44, ERRFI1, ESPL1, ESR1, ESR2, ESRP1, ESS2, ESYT2, ETFBKMT, ETFRF1, ETV1, EVA1A, EVI5, EVPL, EXOC7, EXOG, EXTL1, EYS, EZH1, EZH2, EZR, F2R, FAAP20, FABP4, FAM107A, FAM107B, FAM111A, FAM120A, FAM135A, FAM13B, FAM153A, FAM162A, FAM168B, FAM171B, FAM174B, FAM177A1, FAM178B, FAM181B, FAM217B, FAM221A, FAM3C, FAM9B, FAR1, FARP1, FARSA, FASN, FBXL14, FBXL15, FBXL3, FBXL6, FBXO28, FBXO30, FBXO32, FBXO34, FBXO36, FBXO8, FBXO9, FBXW2, FBXW7, FCER1G, FCGR2A, FCHO2, FEM1B, FER, FER1L5, FES, FEZ1, FEZ2, FGD4, FGF13, FGF7, FGFR1OP2, FGFR4, FHL1, FIGNL1, FKBP4, FKBP5, FLI1, FLOT1, FLT1, FMC1-LUC7L2, FMR1, FNBP4, FNDC3A, FNDC3B, FNDC4, FOSL2, FOXA1, FOXF1, FOXN3, FOXO4, FOXP1, FOXP2, FRMD4B, FRMD6, FRY, FRYL, FSBP, FSD1, FTL, FUS, FUT1, FUT6, FUT9, GABRQ, GALNT1, GALNT15, GALNT3, GALNT4, GALR2, GAREM1, GARIN1A, GARNL3, GAS2L1, GAS7, GATA1, GBE1, GCLM, GEMIN4, GFAP, GFM1, GFRA1, GGCX, GGN, GIMAP2, GINS2, GIPC2, GJB2, GJB6, GK, GLIPR2, GLP1R, GLRA3, GLRX3, GLS, GLTP, GLUD1, GLUD2, GLUL, GLYATL1, GLYR1, GMCL1, GMCL2, GMEB1, GMNC, GNA11, GNAI1, GNAI3, GNAZ, GNB1L, GNB4, GNE, GNG12, GNG2, GNL1, GNL3, GNRH2, GOLM2, GOLT1B, GORASP1, GORASP2, GP1BB, GPANK1, GPATCH2, GPC3, GPM6B, GPN3, GPR174, GPR37, GPR45, GPRC5A, GPSM2, GPSM3, GPX5, GRB14, GRHL2, GRHL3, GRIA1, GRIA3, GRIK2, GRIPAP1, GRK3, GRK4, GRP, GRPEL1, GSK3B, GSN, GSR, GSTM4, GTF2A1L, GTF2A2, GTF2H1, GTF3C2, GTPBP1, GTSE1, GUCA1B, GUCY1A2, GUF1, GUK1, GULP1, GUSB, H2AC11, H2AC12, H2AC13, H2AC14, H2AC15, H2AC16, H2AC17, H2BC1, H2BC5, H4C1, H4C11, H4C12, H4C13, H4C14, H4C15, H4C16, H4C2, H4C3, H4C4, H4C5, H4C6, H4C8, H4C9, HABP4, HACE1, HAO1, HAX1, HBE1, HCFC1, HDAC10, HDIP1, HECTD1, HECTD2, HELZ2, HEMGN, HERC6, HERPUD1, HEXB, HEXIM1, HEY1, HGSNAT, HHEX, HIC1, HIC2, HIGD1A, HIGD1B, HIPK3, HIVEP1, HIVEP2, HLA-DOA, HLA-DQB1, HLF, HMCN2, HMGCLL1, HMGN4, HNF1B, HNF4A, HNMT, HNRNPA2B1, HNRNPH1, HNRNPH3, HNRNPR, HOOK1, HOOK3, HOPX, HOXA10, HOXA13, HOXC5, HP1BP3, HPGD, HPSE, HS3ST1, HS6ST2, HSBP1L1, HSDL2, HSF5, HSP90AA1, HSPA13, HSPA14, HSPA4, HSPA9, HSPB1, HSPB7, HSPD1, HSPE1-MOB4, HSPH1, HTATSF1, HTR1E, HTR6, HTR7, HYPK, ID4, IDI1, IDS, IER3IP1, IFI44L, IFIH1, IFIT1, IFRD1, IGFBP5, IGFBP7, IKBIP, IKBKB, IKBKG, IKZF1, IL11RA, IL12RB2, IL1RAP, IL1RAPL1, IL31RA, IL36A, IL36RN, IL37, IL6ST, IL7, IL9R, ILDR2, ING3, INMT, INO80B, INO80C, INPP4B, INSIG1, INTS3, INVS, IPMK, IQCC, IQCE, IQCH, IQGAP1, IRAK2, IRAK3, IRF6, IRGQ, ISCA1, ITGA1, ITGA2, ITGA4, ITGA9, ITGAD, ITGB1, ITGB2, ITGBL1, ITPR2, ITPRID1, ITPRID2, ITSN2, IVD, IVL, JAK2, JAK3, JKAMP, JMJD1C, JMJD7-PLA2G4B, JMY, JPH2, JPH3, JUN, KALRN, KANK2, KANSL3, KAT14, KAT6B, KBTBD11, KBTBD2, KBTBD8, KCNA10, KCNAB1, KCNIP3, KCNK10, KCNK15, KCNK6, KCNN3, KCNQ3, KCTD1, KCTD12, KCTD9, KDM1B, KDM8, KHDRBS1, KIF1A, KIF2A, KIF9, KIN, KIR2DL1, KIR2DL2, KIR2DL3, KIR2DL4, KIR2DS1, KIR2DS2, KIR2DS4, KIR3DL1, KIR3DL2, KLF1, KLF10, KLF4, KLF8, KLHDC8A, KLHL12, KLHL15, KLHL21, KLHL28, KLHL32, KLHL8, KLK7, KMT2E, KNG1, KPNA1, KPNA2, KPNA6, KRAS, KREMEN1, KRT33B, KRT37, KRT40, KRT6A, KRT6B, KRTAP1-1, KRTAP4-1, KRTDAP, LACTB, LACTB2, LAG3, LAMC3, LAMP2, LANCL1, LAP3, LARP1, LARP4, LARP4B, LASP1NB, LATS1, LATS2, LAYN, LCN12, LDB3, LEMD2, LEMD3, LEPROTL1, LGALS8, LHFPL3, LIMA1, LIMK1, LIMS1, LIMS3, LIMS4, LIN7C, LMLN, LMNA, LMNTD1, LMO2, LOC102724200, LOX, LPCAT2, LPIN1, LPIN2, LRATD1, LRATD2, LRBA, LRP11, LRP3, LRRC1, LRRC25, LRRC37A3, LRRC69, LRRC71, LRRC74BNL, LRRFIP1, LRRFIP2, LSM14A, LSM14B, LSM2, LTBP1, LTN1, LUC7L, LUC7L2, LYNX1, LYPLAL1, LZTFL1, M6PR, MACROD2, MAFB, MAGEA10, MAGI1, MAGI3, MAK, MAL2, MALT1, MAMDC2, MAN1A1, MANSC1, MAOA, MAOB, MAP3K20, MAP4, MAP7, MAP9, MAPK13, MAPK9, MAPKAP1, MARK2, MARK3, MATR3, MBNL1, MBTD1, MBTPS2, MCF2, MCM10, MCM5, MCM6, MCMBP, MCRIP2, MCTP2, MDFIC, MECP2, MED11, MEDAG, MEF2A, MEIOC, MEIS1, MESP2, MET, METAP2, METTL17, METTL26, METTL27, METTL6, METTL8, METTL9, MEX3C, MFAP3, MFSD1, MGST2, MICAL2, MICU3, MIMS1, MINDY2, MINDY4, MIOS, MIS18BP1, MLF1, MMADHC, MMD2, MMP19, MMP27, MMP3, MOB1A, MOB4, MOBP, MPHOSPH6, MPP7, MRAS, MREG, MRO, MRPL30, MRPL39, MRPS10, MRPS31, MRS2, MS4A6A, MS4A7, MSANTD3, MSI2, MT-CO2, MT-ND4, MT1H, MTERF4, MTF1, MTHFD1, MTMR2, MTMR9, MTNAP1, MTRF1L, MTURN, MUC4, MUC5AC, MUSTN1, MXRA7, MYBBP1A, MYBL1, MYF6, MYH1, MYL12A, MYLK3, MYO5B, MYO6, MYORG, MZF1, NAA20, NAA30, NAA50, NAALAD2, NAIP, NAMPT, NAP1L1, NAPSA, NBAS, NBPF20, NBPF4, NCBP2AS2, NCDN, NCF1, NCK1, NCKAP1, NCOA1, NCOA3, NCOR1, NDC1, NDFIP2, NDRG4, NDUFAF7, NDUFC1, NDUFS3, NECAP2, NEDD9, NEFH, NEMF, NENF, NES, NEXMIF, NFAT5, NFE2L1, NFIA, NFYA, NHSL1, NHSL2, NIFK, NIN, NINJ1, NIPA2, NIPAL2, NKTR, NLGN4Y, NLN, NLRP3, NLRP8, NME7, NMNAT2, NOTCH2, NOTUM, NOVA1, NOX5, NPAS3, NPBWR1, NPPA, NPTN, NR2F2, NR3C1, NR4A3, NRF1, NRXN2, NSD2, NSF, NSFL1C, NSMCE4A, NSUN6, NTAN1, NTN4, NTRK3, NUDCD2, NUDCD3, NUDT19, NUDT21, NUDT3, NUMA1, NUP98, NUTM2A, NUTM2B, NXPE3, OAS1, OAZ1, OAZ3, ODAD1, ODAD4, OGA, OLFML2A, OLIG3, OPA3, OR2A4, OR2L2, OR5L2, ORC3, ORC4, OSBP, OSBPL7, OSM, OSR1, OTUD1, OTUD4, OXR1, P2RY10, P2RY13, P4HB, PACRG, PAFAH1B2, PAFAH1B3, PAG1, PAH, PAIP1, PAK1IP1, PAK2, PALLD, PALM2AKAP2, PAM, PAM16, PANK3, PANX3, PAPOLA, PAPPA, PARD3, PARG, PARP4, PATE1, PATJ, PAX9, PBX1, PCDH1, PCDH10, PCDH20, PCDH9, PCDHB15, PCDHGB6, PCGF5, PCIF1, PCMT1, PCMTD1, PCMTD2, PCNA, PCYOX1, PDCD1LG2, PDCD2L, PDCL, PDE1C, PDE3A, PDE4D, PDE6C, PDE7A, PDHX, PDLIM3, PDZD2, PDZD8, PDZRN3, PEBP1, PELI1, PER1, PERM1, PERP, PET117, PEX1, PFKM, PGBD5, PGK1, PGLYRP2, PGM2, PGM3, PGS1, PHACTR2, PHACTR4, PHF11, PHF14, PHF20, PHF20L1, PHF21B, PHF23, PHF3, PHGR1, PHKB, PHLDA1, PHLDB2, PHTF1, PHYKPL, PI4KB, PIAS3, PICALM, PIDD1, PIGQ, PIGV, PIK3R4, PIKFYVE, PIP5K1A, PITHD1, PITX2, PIWIL2, PKLR, PLA2G12A, PLA2G4B, PLAGL1, PLAGL2, PLCB3, PLCXD2, PLD1, PLEKHB2, PLEKHM3, PLEKHS1, PLK2, PLOD2, PLPP5, PLS3, PLXDC2, PLXNA1, PLXNA4, PM20D2, PMAIP1, PML, PMP22, PNISR, PNMA1, PNMA2, PNN, PNPLA3, PNPLA8, POC1B-GALNT4, POLD3, POLI, POLR2A, POLR2B, POLR2D, POLRMT, POMGNT1, POMK, POPDC1, POSTN, POT1, PPFIA1, PPFIBP1, PPHLN1, PPIF, PPIP5K2, PPM1A, PPM1D, PPM1K, PPP1CB, PPP1R13L, PPP1R1B, PPP2R5E, PPP4R3B, PPP6R2, PPP6R3, PRAG1, PRB1, PRB4, PRDM1, PREPL, PRH1, PRIM1, PRKAB1, PRKAG2, PRKCH, PRKCSH, PRMT8, PRNP, PROX1, PRPSAP2, PRR15, PRR4, PRSS12, PRXL2B, PSD3, PSG9, PSIP1, PSMB2, PSMC2, PSMC6, PSMD1, PSME3, PSMG1, PTBP3, PTEN, PTGDR, PTGER3, PTGER4, PTGES3, PTK6, PTP4A2, PTPMT1, PTPN11, PTPN12, PTPN14, PTPRA, PTPRB, PTPRC, PTRHD1, PTS, PURA, PVR, PWWP2A, PXDN, PXDNL, PYROXD1, PYY, QSER1, QSOX1, QTRT2, R3HCC1L, RAB10, RAB11A, RAB11FIP2, RAB23, RAB24, RAB27B, RAB28, RAB38, RAB3GAP1, RAB3GAP2, RAB8B, RABEP1, RABL2A, RABL2B, RABL6, RAC3, RAD21L1, RAD51C, RAD54B, RAI1, RAI14, RANBP6, RANBP9, RAP1GDS1, RAP2A, RAP2C, RAPGEF2, RASA1, RASA4, RASA4B, RASGEF1C, RASGRP2, RASL12, RASSF6, RB1CC1, RBBP9, RBL2, RBM17, RBM25, RBM33, RBM34, RC3H1, RC3H2, RCHY1, RDH10, RECQL, RELCH, RELL1, RENBP, RERE, REST, RET, RETNLB, RETREG1, REV1, REV3L, RFC3, RFC5, RFK, RFX3, RFX4, RGL1, RGR, RHOB, RHOT1, RIC3, RIGI, RIMBP2, RIN2, RIOX2, RIPK4, RIT1, RLIG1, RNASEL, RND3, RNF11, RNF112, RNF128, RNF13, RNF144B, RNF145, RNF146, RNF207, RNF208, RNF214, RNF43, RNFT2, RNMT, RNPC3, ROCK1, ROR2, RORB, RPA2, RPAP2, RPH3AL, RPL36A, RPL36A-HNRNPH2, RPL8, RPRD2, RPS2, RPS24, RPS6KA3, RPS9, RPTN, RREB1, RRM2, RRP12, RRP15, RSAD2, RSRC1, RTCA, RUFY2, RUVBL1, RWDD4, RYR1, S100A8, S100A9, S100B, SACK1D, SALL3, SAMD10, SAMD14, SAMD9, SAMD9L, SAMSN1, SAP30BP, SAP30L, SARAF, SARDH, SASH1, SAT1, SBNO1, SBSPON, SC5D, SCAF11, SCAMP5, SCEL, SCGB3A1, SCLT1, SCN8A, SCNN1A, SCRN3, SDAD1, SDC2, SDC4, SDF4, SDHA, SDHC, SDR16C5, SEBOX, SEC11C, SEC22A, SEC22B, SEC23B, SEC24D, SEC31A, SEC63, SECISBP2, SEL1L2, SEL1L3, SELENOP, SEMA4G, SEPHS1, SEPSECS, SERF2, SERP2, SERPINA1, SERPINB1, SERPINB12, SERPINB13, SERPINB2, SERPINB3, SERPINB6, SERPINB9, SERTAD2, SESN3, SEZ6L, SF3B3, SFT2D3, SGSH, SH3PXD2A, SH3TC2, SHH, SHPK, SHROOM3, SIPA1L1, SIPA1L2, SIRPD, SIRPG, SKAP2, SKIL, SKP1, SLAIN1, SLAIN2, SLC11A1, SLC12A6, SLC15A4, SLC16A1, SLC16A11, SLC16A4, SLC1A4, SLC24A3, SLC25A1, SLC25A12, SLC25A14, SLC25A16, SLC25A3, SLC25A36, SLC25A43, SLC25A47, SLC27A4, SLC27A5, SLC29A4, SLC2A3, SLC2A5, SLC30A9, SLC35A3, SLC35B3, SLC35C1, SLC35E3, SLC35F3, SLC35F6, SLC35G1, SLC37A1, SLC38A2, SLC38A7, SLC44A3, SLC4A1AP, SLC4A4, SLC60A1, SLC67A2, SLC6A15, SLC6A20, SLC6A5, SLC6A8, SLC71A1, SLFN13, SLIT2, SLIT3, SLK, SLX4, SMAD1, SMAD2, SMAD5, SMAGP, SMC4, SMCHD1, SMDT1, SMIM13, SMIM14, SMPD1, SMR3A, SMR3B, SNAPC3, SNED1, SNRPA1, SNRPB, SNX1, SNX13, SNX16, SNX19, SNX2, SNX24, SNX3, SNX8, SNX9, SOAT1, SOCS5, SON, SORBS2, SOWAHC, SOX13, SOX6, SOX7, SP100, SP110, SP2, SP4, SPA17, SPACA4, SPAG1, SPAG9, SPART, SPATA13, SPATA18, SPATA24, SPEF2, SPHK2, SPIC, SPINK5, SPINK7, SPIRE1, SPIRE2, SPMIP2, SPOCK3, SPOPL, SPRING1, SPTAN1, SPTBN1, SPTLC1, SREK1IP1, SRF, SRGAP1, SRGAP2, SRP68, SRSF12, SRSF2, SSBP1, SSR3, SSTR5, SSUH2, SSX3, ST13, ST3GAL3, STAB1, STAG1, STARD10, STEAP4, STIM2, STIMATE, STIMATE-MUSTN1, STK24, STK26, STK35, STK38L, STK39, STN1, STON2, STRBP, STRN, STRN3, STX11, STX1B, STX3, STX6, STX7, STXBP1, STXBP4, SUB1, SUCLA2, SUCLG1, SUFU, SUN5, SUOX, SUPT7L, SV2B, SVOP, SVOPL, SWAP70, SYAP1, SYN1, SYNCRIP, SYNRG, SYPL2, SYT12, SYT16, SYT6, SYTL3, SYTL4, TAB3, TACSTD2, TAF13, TAF1C, TAF1D, TAF3, TAF9B, TAL1, TANC1, TANC2, TAOK1, TARDBP, TARS1, TARS2, TAS2R14, TAS2R3, TASOR, TAX1BP1, TBC1D15, TBC1D20, TBC1D22B, TBC1D30, TBC1D32, TBCD, TBX5, TCAF2, TCAIM, TCF4, TCHP, TCOF1, TCP1, TCP11L2, TEFM, TEK, TENT5A, TENT5C, TEP1, TES, TET2, TEX10, TEX2, TFAP2C, TFCP2L1, TFPI, TFRC, TGFBR1, THAP1, THBD, THRA, THRAP3, THRSP, THSD4, THY1, TIAL1, TIAM1, TIFA, TIGD4, TIMM17A, TIMM23, TIMM8B, TIMMDC1, TIMP3, TIPRL, TIRAP, TJP1, TJP2, TLE4, TLE5, TLK1, TLR10, TLR4, TM4SF1, TMCO1, TMCO5A, TMED7, TMED7-TICAM2, TMED8, TMEFF2, TMEM106B, TMEM108, TMEM127, TMEM161B, TMEM167A, TMEM178B, TMEM185B, TMEM232, TMEM43, TMEM45B, TMEM50A, TMEM50B, TMEM53, TMEM67, TMEM87A, TMEM94, TMEM97, TMF1, TMOD3, TMPRSS11B, TMTC1, TNFAIP8, TNFRSF10D, TNFRSF19, TNFSF10, TNK1, TNNT3, TNRC18, TNXB, TOB1, TOMM40, TOMM70, TOPORS, TOR1AIP1, TOR1AIP2, TP53BP1, TP53I11, TP53TG5, TP73, TPH1, TPK1, TPM3, TPM4, TPP2, TPPP, TPRKB, TPSAB1, TPSB2, TRA2B, TRABD, TRAPPC10, TRAPPC13, TRIB3, TRIM2, TRIM36, TRIM37, TRIM51, TRIM6, TRIM8, TRIP12, TRIQK, TRMT1L, TRPA1, TRPC4, TRPC4AP, TRPM1, TRPM5, TRPV1, TRPV6, TSPAN10, TSPAN17, TSPAN3, TSPAN6, TSPAN9, TSSK2, TTC17, TTC22, TTC3, TTC39C, TTC7A, TTC9, TUBB3, TUBB6, TUFT1, TUT1, TWF1, TXK, TXNDC9, TXNL4A, TXNL4B, TYMS, UACA, UBA6, UBAP2, UBAP2L, UBE2D1, UBE2E2, UBE2F, UBE2G1, UBE2G2, UBE2H, UBE2W, UBE3B, UBL3, UBL7, UBR1, UBR3, UBR5, UBXN4, UCHL5, UCK1, UFL1, UGCG, UGP2, UGT1A1, UGT1A10, UGT1A4, UGT1A6, UGT1A8, UGT1A9, UHMK1, ULBP1, ULBP2, ULK4, UNC50, UNC5B, UNG, UPB1, UPF2, UPF3B, USP31, USP34, USP38, USP48, USP53, UTP18, VAMP7, VAPA, VCPKMT, VGLL3, VHL, VIPR2, VN1R3, VNN1, VPS26A, VPS28, VPS36, VPS37A, VPS41, VPS4B, VPS54, VRTN, VSIG10L, VSX1, VTA1, VTN, WASL, WDFY2, WDR12, WDR3, WDR33, WDR37, WDR49, WDR72, WDR76, WDR77, WDR97, WEE1, WFDC3, WIPF2, WIPI1, WNT3, WNT6, WNT7B, WSB1, WSB2, WWC2, WWOX, WWP1, WWP2, WWTR1, XAF1, XRN1, YAP1, YES1, YIPF4, YIPF6, YKT6, YME1L1, YOD1, YTHDC1, YTHDF3, YWHAQ, YWHAZ, YY1AP1, ZAR1, ZBED2, ZBED3, ZBTB10, ZBTB2, ZBTB20, ZBTB35, ZBTB4, ZBTB42, ZBTB8A, ZC3H11A, ZC3H14, ZC3HAV1, ZC4H2, ZCCHC7, ZCCHC9, ZDHHC11, ZDHHC14, ZDHHC18, ZDHHC20, ZDHHC21, ZDHHC8, ZEB1, ZEB2, ZER1, ZFAND2A, ZFAND5, ZFHX2, ZFHX3, ZFTRAF1, ZG16B, ZHX1, ZKSCAN1, ZMAT3, ZMYM3, ZMYND11, ZMYND15, ZMYND8, ZNF10, ZNF101, ZNF117, ZNF135, ZNF138, ZNF148, ZNF165, ZNF175, ZNF177, ZNF180, ZNF197, ZNF20, ZNF213, ZNF224, ZNF24, ZNF257, ZNF274, ZNF277, ZNF287, ZNF326, ZNF365, ZNF384, ZNF41, ZNF414, ZNF416, ZNF420, ZNF507, ZNF529, ZNF530, ZNF551, ZNF557, ZNF559-ZNF177, ZNF562, ZNF563, ZNF578, ZNF597, ZNF598, ZNF607, ZNF609, ZNF615, ZNF628, ZNF646, ZNF668, ZNF678, ZNF7, ZNF71, ZNF740, ZNF75D, ZNF770, ZNF775, ZNF776, ZNF777, ZNF787, ZNF804A, ZNF836, ZNG1A, ZNG1B, ZNG1F, ZNHIT6, ZNRF1, ZZZ3
